Paper: PMC5543456
Source: Rummagene, which extracts columns of genes from supplementary tables. Genes are given as human symbols even where the study used another organism, and not in the table's order.

Column: CAS-108-1544-s003.docx-0-Primer_sequences_5_3
Caption: calculate relative changes in expression. The sequences of the primers are provided in Table **S1**  Table S1. Primers for real‐time RT‐PCR  Click here for additional data file
Genes (5): ASAP3, CDK4, CDK6, GAPDH, SNAI1
